Paper: PMC13606473
Gene lists read by software from the paper's tables and supplementary files (Rummagene). Names were converted to human gene symbols, whatever the organism studied; row order is not kept.

Column: v1.xml-Table_2-Gene
Genes (25): ARID1A, TSC1, AMOTL2, TP53, BCL2L14, MEN1, CDKN1A, MED23, PTEN, MTOR, KMT2C, SMARCB1, ATRX, FAT4, TP53BP1, BCOR, DAXX, TSC2, RB1, DDR2, NUMA1, RYR2, KAT6A, ATM, SETD2

Column: v1.xml-Table_6-Gene; v1.xml-Table_9-Gene
Genes (32): NOTCH4, TERT, BRCA2, KRAS, TSC2, CBL, KMT2D, ATM, NOTCH3, TP53, ERBB4, MED12, BRAF, YAP1, MEN1, ATRX, IGF1R, PTEN, ARID2, DAXX, RB1, SETD2, FAT1, MTOR, SMAD4, KMT2C, ARID1A, VHL, TSC1, CREBBP, LATS2, NOTCH1

Column: v1.xml-Table_7-Gene; v1.xml-Table_10-Gene
Genes (7): IRF4, CDKN2A, PLK2, MEN1, GNAS, TSC2, CDKN2B
